Paper: PMC6591726
Source: Rummagene, which extracts columns of genes from supplementary tables. Genes are given as human symbols even where the study used another organism, and not in the table's order.

Column: v1.xml-Table_2-Target
Genes (14): GREB1L, HOXA5, HSD11B2, HVCN1, KCNJ1, LAMA5, NOX4, PDE1A, PKD1, PKD2, PLEKHA7, PODXL, RAG1, UMOD
